Gene lists read by software from the paper's tables and supplementary files (Rummagene). Names were converted to human gene symbols, whatever the organism studied; row order is not kept.

Genes (900): A2M, ABCA6, ABCC1, ABCC2, ABCC4, ABL2, ACD, ACTB, ACTG1, ACTN4, ACTR3B, ACVRL1, ADAMTS4, ADAR, ADCY9, ADCYAP1, ADPRS, AFAP1L2, AGO1, AHSA1, AIP, AKAP8, AKAP8L, AKAP9, AKT1, ALB, ALPL, ANGPTL4, ANXA2, ANXA7, AP3B1, APCS, APEX1, APOA2, APOA5, APP, APPBP2, APPL2, AR, ARAF, ARFGAP1, ARHGEF7, ARID2, ARPC1B, ARRB1, ARRB2, ARX, ASCC2, ASS1, ATF2, ATF4, ATG5, ATM, ATP1A1, ATP2B1, ATP5F1A, ATRX, AURKB, AVL9, B4GALNT3, BAG2, BAG3, BAG6, BANP, BARD1, BATF3, BCAN, BCL10, BEX3, BGN, BIRC2, BIRC3, BMF, BMX, BRCA1, BTRC, C1QA, C1QB, C1QBP, C1QC, C1RL, C1orf116, C9orf78, CALD1, CALM1, CALM2, CALM3, CALR, CALU, CAMK1, CANX, CAPN1, CAPN2, CARD11, CARD16, CARD19, CARM1, CASP2, CAV1, CAVIN1, CBX2, CCDC137, CCDC22, CCDC88A, CCL13, CCL21, CCL3, CCL8, CCNT1, CCR1, CCR10, CCR3, CCR4, CCR5, CCT4, CCT5, CD247, CD4, CD40LG, CD55, CD59, CD7, CD80, CD96, CDC73, CDIPT, CDK11A, CDK18, CDKN1A, CEBPB, CEBPD, CELSR1, CEP126, CERK, CERS2, CFDP1, CFTR, CHEK2, CHMP2A, CHMP2B, CHMP4B, CHUK, CIB1, CKAP4, CKMT1B, CLCN3, CLEC3B, CLEC5A, CLGN, CLINT1, CLU, CNNM3, CNOT1, CNOT12, COL14A1, COL1A1, COL1A2, COL2A1, COL5A2, COL7A1, COMMD1, COMMD10, COPS5, CPNE2, CRADD, CREBBP, CRELD2, CRK, CRY1, CRY2, CSE1L, CSF3R, CSK, CSNK1A1, CSNK1D, CSNK1E, CSNK2A2, CSNK2B, CTBP1, CTNNBIP1, CTSL, CUEDC1, CUL1, CUL5, CWC15, CXCL1, CXCL10, CXCL8, CXCR3, CXCR4, CYBA, DAP3, DBN1, DCLRE1B, DCN, DCUN1D2, DDB1, DDIT3, DDX21, DDX24, DDX39A, DDX3X, DLG3, DNAJA1, DNAJA2, DNAJA3, DNAJB4, DNAJC7, DPP3, DVL1, DYNLL1, ECSIT, EDF1, EEF1A2, EEF1B2, EEF1G, EEF2, EEF2K, EGFR, EIF2B2, EIF4A3, EIF4G1, ELF3, ELP1, ELP2, ELP5, ENO1, EP300, ERBB2, ERBB3, ERBB4, ERBIN, ESR1, ESRP2, ETV6, EXOSC5, EZH2, EZR, F2, FABP2, FAF2, FAM13C, FAM3C, FANCA, FANCI, FAP, FBL, FBLN2, FBXL3, FBXO25, FBXO6, FBXO7, FBXW11, FCER1G, FCRL4, FES, FGF10, FGFR2, FGFR3, FHIP1B, FHL2, FHL3, FKBP1A, FKBP4, FLNB, FN1, FOS, FUS, FXR2, FYN, FZD7, GABARAPL1, GALNT14, GALNT2, GAPDH, GDA, GDPD1, GFAP, GHR, GLMN, GLO1, GNA13, GNA15, GNAI2, GNAI3, GNAQ, GNMT, GOLT1B, GPLD1, GRAMD1C, GRB10, GRB2, GRK5, GSN, GTF2I, GUCA2A, GZMB, H1-5, H2AC19, H2AX, H3-3B, H4C13, H4C14, H4C15, H4C16, H4C4, H4C5, H4C8, H4C9, HAX1, HCK, HDAC1, HDAC2, HDAC3, HDAC6, HES1, HES6, HEXIM1, HIPK2, HIVEP1, HK3, HLA-F, HMG20B, HMGA1, HMGB1, HMGB3, HMGN1, HMGN2, HMGN3, HMGN4, HNRNPA1, HNRNPC, HNRNPD, HNRNPM, HNRNPU, HOXB7, HOXC11, HSD11B1, HSD17B12, HSP90AA1, HSP90AB1, HSPA1L, HSPA4, HSPA5, HSPA6, HSPA8, HSPA9, HSPB1, HSPG2, IER5, IFNAR2, IFNGR1, IFNGR2, IGF1R, IGF2, IGFBP2, IGFBP4, IGFBP5, IGFBP7, IKBKB, IKBKE, IKBKG, IL12B, IL12RB2, IL1R2, IL1RAP, IL27RA, IL6ST, ILK, INSR, IQCB1, IQGAP1, IQGAP3, IRAK1, IRF2, IRF3, IRF7, IRF8, IRS1, IRS4, ITGA2B, ITGA4, ITGA5, ITGAV, ITGB1, JAK1, JAK3, JPH1, JUN, KAT2B, KAT5, KCTD12, KDM1A, KEAP1, KIAA1191, KIAA2013, KIF11, KIF22, KISS1, KIT, KLK6, KPNA1, KPNA2, KPNB1, KRT14, KRT17, KRT18, L2HGDH, LAMA1, LAMA4, LAMA5, LAMB2, LAMB3, LAMC3, LANCL2, LBP, LCMT1, LCP2, LDLR, LGALSL, LMO2, LMO3, LNX1, LRP1, LRP2, LRRC47, LTA, LTBP4, LTF, LYN, LYST, MAF, MAFB, MAGEB2, MAGI1, MAGOHB, MAP1LC3A, MAP1S, MAP2K1, MAP2K3, MAP2K6, MAP3K1, MAP3K14, MAP3K5, MAPK10, MAPK3, MAPT, MASP1, MATK, MATR3, MAVS, MBIP, MCM5, MCM7, MDM2, MED31, MEP1B, MEPCE, MET, METAP2, MID1, MID2, MIS12, MME, MMGT1, MMP10, MMP14, MMP25, MMP8, MMRN1, MPG, MRE11, MRPL23, MSN, MTCH2, MUC3A, MYC, MYD88, MYH10, MYH9, MYL6, MYO19, MYO1C, MYO1D, MZT1, NACC1, NAGK, NAIF1, NANS, NASP, NBN, NCF1, NCK1, NCK2, NCOA1, NCOA6, NCOA7, NCOR1, NCOR2, NCSTN, NDRG1, NDUFA12, NDUFA13, NEK6, NETO2, NF2, NFATC2, NFKB1, NFKB2, NFKBIB, NFKBIE, NFKBIZ, NHERF2, NHERF4, NIPSNAP1, NIPSNAP2, NIPSNAP3A, NLRC4, NLRP1, NLRP5, NME4, NOD1, NONO, NOP9, NOTCH1, NPHP1, NPM1, NPY, NPY1R, NR3C1, NRIP1, NTRK1, NUCB1, NUCLEOLIN, NUMA1, NUP133, NXNL1, OASL, OFD1, OGT, OS9, OSMR, P2RY14, P2RY2, PACSIN3, PAG1, PALD1, PARD3B, PARP1, PARP6, PBXIP1, PC, PCDH1, PCDH7, PCK1, PCNA, PDGFRA, PDGFRB, PDIA3, PDIA6, PDLIM2, PDLIM7, PDX1, PEPD, PER1, PFKL, PGM1, PGR, PGRMC1, PHB2, PHC3, PHYH, PIAS1, PIAS3, PIAS4, PIK3CA, PIK3CB, PIK3R1, PIK3R2, PIK3R3, PIM1, PIN1, PINK1, PKLR, PKM, PLCG1, PLEC, PLIN2, PLTP, PML, POLB, POLR2H, POM121, POT1, POTEE, POU2F1, POU5F1, PPARA, PPARGC1A, PPFIBP2, PPIA, PPIF, PPL, PPM1B, PPM1G, PPP1CA, PPP1CC, PPP1R2, PPP2R1A, PPP2R1B, PPP2R5A, PPP2R5D, PPP4C, PPP6R1, PRAM1, PRC1, PRDX4, PRELP, PRKAR1A, PRKCD, PRKCI, PRKCZ, PRKDC, PRRC2B, PRTFDC1, PSAT1, PSEN1, PTK2, PTK2B, PTN, PTPN1, PTPN11, PTPN6, PUM2, PYCARD, PYCR1, PYY, PZP, RAB5C, RAB7A, RAB8B, RAC1, RAC2, RAD50, RAD51, RAE1, RARA, RASSF9, RB1CC1, RBCK1, RBM8A, RBMX, RBPMS, RBX1, RCN1, REG3A, REL, RELB, RIPK1, RIPK3, RMND5A, RNF111, RNF114, RNF14, RNF31, RNF7, RPA1, RPL13, RPL17, RPL21, RPL23, RPL38, RPL5, RPL7, RPN2, RPS14, RPS16, RPS3, RPS6KA1, RPS6KB1, RUFY1, RUNX1, RUNX3, RWDD3, RXRA, S100A11, S100A4, S100Z, SAMHD1, SAMM50, SAR1B, SAT1, SBDS, SCARB1, SCFD1, SCNM1, SCNN1D, SCRN2, SCT, SCTR, SDCBP, SEC16A, SEC22B, SEC22C, SEC61A1, SERINC3, SERPINA5, SERPINB9, SFXN1, SGPL1, SH3BGRL, SHARPIN, SHC1, SHMT2, SIGIRR, SIGLEC7, SINHCAF, SIRT2, SIVA1, SKAP1, SKP1, SLA, SLC25A1, SLC25A4, SLC25A5, SLC25A6, SLC33A1, SLC9A3, SLX1A, SLX1B, SLX4, SMAD9, SMARCA2, SMARCA4, SMPDL3A, SNAPIN, SNRPD3, SNTA1, SNX1, SNX15, SNX5, SNX6, SOCS1, SOD2, SORL1, SOX8, SP1, SP100, SPAG5, SPARC, SPARCL1, SPI1, SPN, SRC, SREBF2, SRPX2, ST13, STAT1, STAT5B, STK11IP, STK40, STRAP, STUB1, STX12, SUMO1, SUMO2, SUMO3, SUV39H1, SYK, SYNPO, SYTL1, TAB2, TALDO1, TANK, TAX1BP1, TBC1D10A, TBC1D15, TBC1D8, TBK1, TCP1, TDG, TDP2, TERF1, TEX264, TFDP1, TFRC, TGFB2, TGFB3, TGFBR1, TGFBR2, TGM2, THBD, THBS1, THBS2, THRAP3, TICAM1, TICAM2, TINF2, TIRAP, TJP1, TJP2, TLE1, TLE5, TLN1, TLR10, TMED1, TMED7, TMEM25, TMEM41B, TMSB10, TNFSF12, TNFSF4, TNIP2, TOLLIP, TOMM40, TOP2A, TOP2B, TOP3B, TOR1AIP1, TP53, TP53BP2, TPM4, TPST1, TPST2, TRADD, TRAF1, TRAF2, TRAF3, TRAF4, TRAF5, TRAF6, TRAK1, TRAPPC2, TRIM21, TRIM69, TSC2, TSHR, TTC1, TUBA1A, TUBA3C, TUBA3D, TUBB, TUBB2B, TUBB4A, TUBB6, TXNDC11, TXNDC9, TYMS, UACA, UBC, UBD, UBE2D1, UBE2E1, UBP1, UBR5, UGGT1, UGT1A10, ULK1, ULK3, USF2, USP11, USP15, USP19, USP2, USP25, USP7, VAPA, VASN, VASP, VAV1, VCAM1, VCP, VIM, VIP, VKORC1, VLDLR, VPS26B, VPS35, VTN, WDFY3, WDR5, WEE1, WFIKKN1, WWP2, XPO6, XRCC3, XRCC6, YBX3, YES1, YIPF5, YWHAB, YWHAG, ZBTB16, ZBTB7A, ZC3H12A, ZCCHC14, ZFAND5, ZFP36, ZFP41, ZNF212
Column: 12859_2018_2251_MOESM1_ESM.xlsx-Sheet1-Predicted_IBD_genes
Caption: the 909 predicted IBD genes and corresponding adjusted p-values are shown in Additional file **1**  List of predicted IBD genes. (XLSX 26 kb)

Paper: PMC6043997
